Gene lists read by software from the paper's tables and supplementary files (Rummagene). Names were converted to human gene symbols, whatever the organism studied; row order is not kept.

Genes (6): CCL2, IL10, IL13, IL2, IL4, IL6
Column: v1.xml-Table_2-Cytokine_Analyte

Paper: PMC5154920
